Paper: PMC8202011 (part 4 of 6)
Gene lists read by software from the paper's tables and supplementary files (Rummagene). Names were converted to human gene symbols, whatever the organism studied; row order is not kept.

Column: DataSheet_4.xls-Plasma-gene_id
Caption: . Detailed information on the expression of the genes discussed above was provided in **Dataset 4**  Click here for additional data file
Genes (2370): AARS1 AASDHPPT ABCA7 ABCC4 ABCE1 ABCF1 ABCF3 ABCG1 ABHD17B ABHD2 ABL2 ABLIM1 ABRACL ACAA2 ACADM ACAP1 ACBD3 ACO1 ACSF2 ACSL4 ACSM2A ACSM2B ACTN4 ACTR1A ACTR2 ACTR3 ACTR3B ACTR5 ACTR8 ADA2 ADAM10 ADAM28 ADAR ADD3 ADGRF5 ADH5 ADI1 ADIPOR1 ADIRF ADM2 ADSS2 ADTRP AEN AFG3L2 AFTPH AGAP1 AGFG2 AHCY AHCYL1 AHSA1 AIMP2 AIP AK2 AK3 AK4 AK6 AKAP11 AKAP12 AKAP17A AKAP8 AKAP9 AKIP1 AKIRIN1 AKR1A1 AKR1C1 ALCAM ALDH1L2 ALDH9A1 ALDOB ALG3 ALKBH7 ALPK1 AMD1 AMDHD2 AMPD1 AMZ2 ANAPC16 ANAPC5 ANAPC7 ANG ANGEL1 ANKIB1 ANKRD11 ANKRD13A ANKRD17 ANKRD28 ANKRD36 ANKRD36B ANKRD36C ANKRD37 ANP32A ANPEP ANTKMT ANXA11 ANXA2 ANXA5 ANXA6 AP2B1 AP2S1 AP3B1 AP3B2 AP3D1 AP3S1 AP4M1 AP5M1 APAF1 APBB3 APC APIP APMAP APOBEC3G APOE APOL6 APOLD1 APP APPBP2 APRT AQP2 ARAF ARAP2 ARF1 ARFGAP3 ARG2 ARHGAP18 ARHGAP29 ARHGAP5 ARHGDIB ARHGEF25 ARHGEF7 ARID1A ARID4B ARID5B ARL1 ARL2 ARL6 ARL6IP5 ARLN ARMC6 ARPC1A ARPC1B ARPC5L ARRDC1 ARRDC3 ARSD ARSK ASAP1 ASB1 ASCC3 ASH1L ASS1 ASXL1 ASXL2 ATAD3C ATF1 ATF5 ATF7IP ATG101 ATG14 ATL2 ATL3 ATM ATOX1 ATP1A1 ATP2A3 ATP2B1 ATP5F1A ATP5F1C ATP5F1E ATP5IF1 ATP5MC1 ATP5MC2 ATP5MC3 ATP5MF ATP5MG ATP5MJ ATP5MK ATP5PB ATP5PD ATP5PO ATP6V0B ATP6V1C1 ATP6V1D ATP6V1E1 ATP6V1E2 ATP6V1F ATP6V1G1 ATP6V1H ATP8B2 ATRAID ATRX ATXN2 ATXN7L3B AUH AUP1 AZI2 B3GNT9 BAG1 BANF1 BASP1 BAZ1A BAZ2B BBIP1 BBLN BBOX1 BCAP31 BCCIP BCL2 BCL2L1 BCL2L11 BCLAF1 BCR BDH2 BDP1 BET1 BET1L BEX2 BEX5 BID BIK BIRC3 BLM BLVRB BMP6 BOD1L1 BOLA2B BOLA3 BORCS5 BORCS8 BPI BPTF BRD10 BRD4 BRD9 BRK1 BRMS1 BSG BTBD7 BTG1 BTG3 BTN2A2 BUB3 BUD31 BZW1 C11orf58 C12orf75 C19orf12 C19orf53 C1GALT1C1 C1R C1orf115 C2orf42 C2orf68 C6orf120 C6orf89 C9orf78 C9orf85 CA12 CA2 CACYBP CADM1 CALCOCO1 CALM1 CALM2 CALU CAMTA1 CANX CAPN2 CAPZA1 CAPZB CARM1 CARNMT1 CASC3 CASP3 CAST CAT CBR1 CBX1 CBX3 CBX4 CBX6 CBY2 CC2D2A CCAR1 CCDC106 CCDC112 CCDC12 CCDC122 CCDC14 CCDC191 CCDC25 CCDC28A CCDC50 CCDC59 CCDC66 CCDC69 CCDC71L CCDC82 CCDC88A CCDC88C CCDC90B CCDC91 CCL3 CCL4 CCL5 CCN1 CCN2 CCNC CCND1 CCND2 CCNDBP1 CCNI CCNK CCNL1 CCNT1 CCR10 CCR2 CCS CCT3 CCT5 CCT7 CCT8 CD14 CD151 CD164 CD24 CD27 CD2AP CD38 CD53 CD58 CD63 CD69 CD79B CD81 CDC123 CDC27 CDC37 CDC40 CDC42 CDC5L CDC73 CDH16 CDK17 CDKN1B CDV3 CEBPB CEBPG CELF2 CEP104 CEP120 CEP350 CEP44 CEP57L1 CEP63 CEP70 CEP83 CERCAM CERS2 CERT1 CES2 CETN3 CFAP298 CFAP36 CFAP97 CFL1 CHCHD1 CHCHD2 CHCHD4 CHCHD5 CHCHD7 CHD2 CHD8 CHD9 CHFR CHID1 CHMP2A CHMP3 CHMP7 CHP1 CHPT1 CHRNB1 CIAO2A CIAO2B CILK1 CISD2 CISD3 CISH CITED2 CKAP4 CKB CKLF CKS2 CLCC1 CLCN3 CLCNKB CLDN10 CLDN15 CLDN2 CLDN4 CLIP1 CLIP4 CLMB CLN5 CLPP CLPX CLTB CLTC CLTRN CLU CMBL CMC2 CMPK1 CMSS1 CMTM7 CMTR1 CNBD2 CNBP CNIH1 CNOT4 CNOT6L CNPPD1 CNPY2 CNST COA1 COA3 COASY COBLL1 COIL COMMD10 COMMD6 COPB1 COPB2 COPS2 COPS6 COPS8 COPS9 COPZ1 COQ7 COQ8A COX14 COX15 COX20 COX4I1 COX5A COX6A1 COX6B1 COX7A2 COX7B COX7C COX8A CPAP CPEB4 CPNE3 CPNE5 CPQ CPTP CRBN CRCP CREB1 CREB3L2 CREBBP CRELD2 CRK CRLS1 CRTAP CRYAB CRYBG3 CS CSDE1 CSNK1A1 CSNK2A1 CTBP2 CTBS CTNNAL1 CTNNBL1 CTSA CTSB CTSD CTSH CTSO CTSS CTSZ CTU1 CUL1 CUL3 CUL5 CUTA CWC15 CWC25 CXADR CXCL14 CXCL2 CXCR4 CYB5A CYB5D2 CYBC1 CYP51A1 CYSLTR1 CYSTM1 CYTH2 DAB2 DAP3 DARS1 DAZAP1 DAZAP2 DBI DBP DCAF10 DCLRE1C DCTD DCTN3 DCTPP1 DCXR DDAH1 DDIT3 DDR2 DDT DDX1 DDX17 DDX18 DDX21 DDX24 DDX27 DDX3X DDX3Y DDX42 DDX5 DDX55 DEDD2 DEFB1 DEK DENND10 DENND4B DENR DEPP1 DERL1 DERL2 DERL3 DFFA DGCR6L DHRS4L2 DHRS7 DHRS7B DHX15 DHX16 DHX32 DHX36 DHX9 DICER1 DIS3 DIS3L DKC1 DLD DMGDH DMXL1 DNAAF1 DNAJA1 DNAJA3 DNAJB1 DNAJB11 DNAJB14 DNAJB9 DNAJC1 DNAJC11 DNAJC19 DNAJC2 DNAJC21 DNAJC24 DNAJC7 DNAJC9 DNASE2 DNM1L DNMT3A DNPH1 DPAGT1 DPH3 DPM2 DRC4 DRC9 DSTN DTWD1 DTX3L DUS1L DUS4L DUSP1 DUSP2 DUSP22 DUSP28 DUSP5 DUSP6 DUT DVL3 DYNC1H1 DYNC2I1 DYNLL2 DYNLRB1 DYNLT1 DYNLT3 DZIP1 EAPP EBAG9 ECE1 ECH1 ECHDC2 ECI1 ECI2 EDEM3 EEA1 EED EEF1AKMT3 EEF1AKMT4 EEFSEC EFCAB6 EGR1 EHHADH EHMT1 EHMT2 EIF1 EIF1AX EIF1AY EIF1B EIF2AK1 EIF2AK4 EIF2B1 EIF2B4 EIF2B5 EIF2S1 EIF3A EIF3B EIF3E EIF3I EIF3J EIF3K EIF4A2 EIF4A3 EIF4B EIF4E2 EIF4ENIF1 EIF4G1 EIF4G2 EIF4G3 EIF5 EIF5B ELAVL1 ELF1 ELF3 ELK3 ELOA ELOB ELOC ELOVL1 EMB EMC10 EMC2 EMC3 EMC4 EMC9 EML4 ENAM ENDOG ENO1 ENOPH1 ENOSF1 ENOX2 ENPEP ENPP1 ENPP2 ENTPD1 ENY2 EP300 EPB41L3 EPN2 EPSTI1 ERGIC3 ERICH1 ERLEC1 ERN1 ERP29 ERP44 ESD ESRRA ETF1 ETFDH ETHE1 ETV5 EVI2A EVI5 EWSR1 EXD3 EXOSC4 EXOSC8 EZR FABP3 FABP5 FAHD2A FAM120A FAM120AOS FAM13B FAM168B FAM174A FAM177A1 FAM204A FAM20B FAM32A FAM3A FAM47E FAM89B FAR1 FAU FBL FBP1 FBXO11 FBXO16 FBXO22 FBXW11 FBXW7 FCHO2 FCRL2 FCRL5 FDFT1 FDPS FDX1 FEM1B FHIP2B FIS1 FIZ1 FKBP2 FKBP3 FKBP5 FLRT3 FLT3 FMN1 FNBP1 FNBP1L FNBP4 FNDC3A FNDC3B FNIP1 FOLR3 FOS FOXP1 FPGS FRG1 FSAF1 FSIP1 FTH1 FTL FTSJ3 FUBP1 FUCA2 FUS FXYD2 FYRD1 FZD3 G3BP2 GAB1 GABARAPL2 GABPA GADD45A GADD45B GADD45GIP1 GALNT2 GAMT GANC GAPDH GAR1 GAS6 GATC GATM GBA2 GBA3 GBP2 GBP3 GCA GCC2 GDE1 GDF15 GDI2 GEMIN7 GEN1 GFER GFM1 GFUS GGH GGNBP2 GGT6 GHITM GID4 GIGYF2 GINM1 GLG1 GLIPR1 GLMP GLO1 GLS GLYAT GM2A GMPPB GNB1 GNB2 GNG5 GNPAT GNPNAT1 GNPTAB GNPTG GOLGA1 GOLGA2 GOLGA3 GOLGA5 GOLGA8A GOLGB1 GON7 GOT1 GPANK1 GPATCH4 GPATCH8 GPBP1 GPR108 GPR155 GPS1 GPT2 GPX1 GPX3 GRB2 GRHPR GRPEL1 GSPT1 GSTA1 GSTK1 GSTO1 GSTP1 GTF2A1 GTF2A2 GTF2B GTF2E2 GTF2H5 GTF3A GTF3C6 GTPBP10 GTPBP4 GUK1 GUSB GYPC H1-2 H1-3 H1-4 H2AC11 H2AC15 H2AC16 H2AC6 H2AC8 H2AZ2 H2BC11 H2BC12 H2BC15 H2BC5 H2BC9 H3-3A H3-3B H3C1 H4C12 H4C14 H4C3 H6PD HADHB HAGH HBP1 HBS1L HCFC1R1 HDAC2 HDIP1 HDLBP HELZ HEMK1 HERPUD1 HES1 HIBADH HIGD1A HIGD2A HINFP HINT1 HINT3 HIPK2 HLA-A HLA-B HLA-C HLA-DOB HLA-DPB1 HLA-DRA HLA-DRB1 HMBS HMGB2 HMGN2 HMGN3 HMGXB3 HMOX2 HNRNPA0 HNRNPA1L3 HNRNPD HNRNPDL HNRNPH1 HNRNPH2 HNRNPH3 HNRNPL HNRNPM HNRNPR HNRNPUL1 HOOK1 HOOK3 HOXB7 HP1BP3 HPF1 HPS5 HSBP1 HSD17B11 HSD17B4 HSH2D HSP90AA1 HSP90AB1 HSP90B1 HSPA13 HSPA1A HSPA1B HSPA4 HSPA6 HSPA8 HSPA9 HSPB1 HSPD1 HSPE1 HTATSF1 HTRA2 HYOU1 IAH1 IARS1 IBTK ICAM1 ID2 IDH2 IDH3B IFI16 IFI27L2 IFI35 IFIH1 IFITM1 IFITM2 IFITM3 IFRD1 IFT25 IFT38 IGF1 IGFBP6 IGFBP7 IGSF11 IGSF8 IK IKBIP IKZF3 IL32 ILF2 IMMP1L ING4 INIP INO80D INO80E INSR INTS6 IP6K2 IPO8 IQGAP2 IQSEC3 IRAK4 IRF1 IRF2BP2 IRF2BPL IRF3 IRS1 ISCA1 ISCU ISG20 ITFG1 ITGA4 ITGA6 ITGAV ITGB7 ITM2A ITSN1 IVNS1ABP IWS1 JCHAIN JDP2 JMJD1C JMJD6 JUN JUND KANK1 KAT14 KAT2B KAT6A KAT6B KBTBD3 KCNJ16 KCNN3 KDELR3 KDM5D KDM6A KGD4 KHNYN KIAA0319L KIAA0513 KIAA0586 KIAA1191 KIF16B KIF20B KIF22 KLC1 KLF13 KLF2 KLF3 KLF5 KLF9 KLHDC2 KLHDC3 KMT2A KMT2B KMT5A KNTC1 KPNA6 KRAS KRT10 KRT8 KTN1 KXD1 LACTB2 LAGE3 LAMTOR1 LAMTOR2 LAMTOR4 LAMTOR5 LAPTM4A LARP1 LARP1B LARP4 LARP7 LAS1L LASP1 LAX1 LBH LBR LCORL LCP1 LDHB LENG8 LETMD1 LGALS1 LGALS3 LIAS LIMS1 LIMS2 LMBR1L LMBRD1 LMF2 LONRF1 LPCAT1 LPIN1 LPXN LRP10 LRRC61 LRRFIP1 LRWD1 LSG1 LSM1 LSM10 LSM14A LSM3 LSM5 LSM7 LSM8 LSP1 LTAP1 LTF LUC7L3 LUZP1 LYG1 LYRM2 LYRM7 M6PR MAD2L2 MAGOH MAGOHB MAL MALSU1 MAN1A1 MAN1A2 MAN1B1 MANEA MANF MAP1LC3B MAP2K3 MAP3K1 MAP3K13 MAP3K14 MAP3K2 MAP4K4 MAPK1IP1L MAPK8IP3 MAPKAPK2 MARCKS MARCKSL1 MAT2B MBD2 MBD4 MBD6 MBTPS1 MCEE MCL1 MDH1 MDH2 MDK MDM2 MDM4 ME2 MED11 MED31 MED4 MEF2C MERTK MESD METTL23 METTL25B METTL26 METTL3 METTL5 METTL8 MFN1 MFSD12 MGAT1 MIA3 MIB1 MICOS10 MICU1 MIDN MIEN1 MIF MIGA1 MIS18BP1 MITD1 MKNK2 MLEC MLF2 MLKL MLLT10 MLLT3 MMADHC MNT MOB1A MOB2 MOB4 MOGS MON1B MON2 MORF4L1 MORF4L2 MOSMO MPC1 MPC2 MPG MPHOSPH10 MPHOSPH6 MRFAP1L1 MRPL1 MRPL14 MRPL16 MRPL18 MRPL20 MRPL3 MRPL34 MRPL35 MRPL40 MRPL41 MRPL42 MRPL52 MRPL55 MRPL9 MRPS18A MRPS21 MRPS26 MRPS31 MRPS35 MRRF MSH6 MSI2 MSL1 MT-ATP8 MT-CO2 MT-CO3 MT-ND1 MT-ND2 MT-ND6 MT1E MT1F MT1G MT1H MT1M MT1X MT2A MTA3 MTAP MTERF4 MTF1 MTF2 MTFR1L MTHFD1 MTREX MTX3 MVP MX2 MXD1 MXD4 MYADM MYC MYEOV MYG1 MYL12A MYL6 MYO5C MZT2B N4BP1 N4BP2L2 NAA10 NAA20 NACA NAGA NAPG NAPSA NARS1 NAT8 NAXE NBAS NBEAL1 NBN NBPF10 NCALD NCAM1 NCAPH2 NCF4 NCOA3 NCOA5 NCOA7 NCOR1 NDUFA1 NDUFA11 NDUFA2 NDUFA3 NDUFA5 NDUFA6 NDUFA8 NDUFA9 NDUFAF3 NDUFAF6 NDUFAF8 NDUFB10 NDUFB5 NDUFB7 NDUFB8 NDUFC1 NDUFC2 NDUFS1 NDUFS3 NDUFS4 NDUFV3 NEDD4L NEDD9 NELFB NELFE NEMF NEU1 NFE2L1 NFE2L2 NFE2L3 NFIC NFKB1 NFKBIA NFKBIZ NFU1 NICOL1 NIFK NIPBL NKAP NKAPD1 NKTR NLK NMD3 NME3 NME6 NMRAL1 NMT1 NOB1 NOC3L NOL6 NOL7 NOL8 NOP16 NOP53 NOP56 NOP58 NOSIP NOTCH2 NPEPL1 NPLOC4 NPM1 NQO2 NR1D1 NR3C1 NR4A1 NR4A2 NRDC NSA2 NSD3 NSMCE4A NSRP1 NSUN6 NTHL1 NUBP2 NUCB1 NUCB2 NUCLEOLIN NUDT14 NUDT16 NUDT21 NUFIP1 NUGGC NUMB NUP153 NUP50 NUTF2 OAZ1 ODC1 ODR4 OFD1 OGA OGFOD3 OGG1 OLA1 OPA3 OPTN ORAI2 ORMDL1 ORMDL2 OS9 OSBP OSBPL10 OSBPL3 OSBPL8 OSBPL9 OST4 OTUB1 OTUD5 OTULIN OXR1 P2RX4 P3H3 P4HTM PA2G4 PABIR1 PABPC4 PAF1 PAFAH1B2 PAFAH1B3 PAIP2 PAIP2B PAK2 PALB2 PAPOLA PARG PARK7 PARN PARP1 PARP3 PARVA PARVB PAXX PBDC1 PCBP1 PCBP2 PCCB PCGF5 PCM1 PCMTD1 PCMTD2 PCNX3 PCP4 PDAP1 PDCD11 PDCD2 PDCD6 PDCD6IP PDCD7 PDHB PDIA4 PDIA6 PDP2 PDPR PDS5B PDXDC1 PDXK PDZK1 PDZK1IP1 PECAM1 PELP1 PEPD PET100 PET117 PEX13 PEX5 PFDN6 PGAM1 PGK1 PGM3 PGPEP1 PGRMC2 PHAF1 PHAX PHB1 PHB2 PHF1 PHF20 PHF20L1 PHF21A PHF5A PHIP PHKA2 PHKB PHLDB2 PHPT1 PHTF1 PHYH PHYKPL PIAS1 PIAS4 PIERCE1 PIGG PIGK PIGL PIGT PIH1D1 PIM1 PIM3 PIN4 PIP4P1 PIP5K1B PITPNB PJA2 PKM PKN1 PLBD2 PLCG2 PLEKHA4 PLIN2 PLPBP PLPP5 PLTP PLXDC2 PLXNA1 PMAIP1 PMEPA1 PMM1 PMM2 PNISR PNKD PNOC PNP PNPLA8 PNRC1 PNRC2 POFUT1 POGLUT1 POLB POLDIP2 POLK POLR1C POLR2B POLR2C POLR2E POLR2F POLR2G POLR2H POLR2I POLR2K POLR2L POLR3GL POLR3K POMP POP5 POP7 POU2AF1 PPA1 PPCDC PPHLN1 PPIA PPIB PPID PPIG PPIL4 PPM1K PPP1CC PPP1R10 PPP1R1A PPP1R2 PPP1R7 PPP2CA PPP2R2D PPP2R3C PPP3CC PPP4C PPP6R1 PPP6R3 PPWD1 PQBP1 PRDX2 PRDX3 PRDX4 PRDX5 PRELID1 PRKACB PRKAG1 PRKAR2A PRKD3 PRKRA PRMT1 PRMT3 PRMT5 PRNP PRP4K PRPF18 PRPF3 PRPF38A PRPF40A PRPS1 PRR13 PRRC2C PSD4 PSIP1 PSMA2 PSMA3 PSMA5 PSMB1 PSMB4 PSMB5 PSMB6 PSMB7 PSMB8 PSMB9 PSMC2 PSMC4 PSMC5 PSMC6 PSMD11 PSMD12 PSMD13 PSMD3 PSMD8 PSME1 PSMF1 PSMG2 PSPN PTBP3 PTEN PTGES PTGES3 PTK2B PTMA PTMS PTPMT1 PTPN1 PTPN11 PTPN7 PTPRC PUM3 PUS7L PXMP4 PYCR2 PYM1 QKI QPCT QPRT QTMAN R3HCC1 RAB10 RAB11B RAB11FIP1 RAB14 RAB18 RAB22A RAB27A RAB2A RAB30 RAB32 RAB3D RAB3GAP1 RAB40C RAB5A RAB9A RABL6 RAD17 RAD23B RALA RALBP1 RALGDS RALGPS2 RALY RAMP2 RAN RAP1GAP2 RARRES1 RARRES2 RARS2 RASSF4 RB1CC1 RBBP4 RBBP6 RBM10 RBM12 RBM17 RBM22 RBM33 RBM39 RBM42 RBM5 RBM6 RBM8A RBP4 RC3H1 RCBTB2 RECQL REEP5 REG1A RELA RESF1 RETREG1 RFC1 RFXANK RGCC RGL3 RGP1 RGS16 RHBDD1 RHCG RHEB RHOB RHOBTB2 RHOBTB3 RHOF RHOG RHOH RIC8B RIDA RIMKLA RIOK3 RIPK2 RIPOR1 RMDN1 RNASE6 RNASEH2B RNASEH2C RNF10 RNF103 RNF114 RNF122 RNF126 RNF146 RNF19A RNF20 RNF213 RNF216 RNF32 RNF5 RNF7 RNH1 RNPC3 RO60 ROCK1 ROCK2 ROMO1 RPA3 RPAP3 RPE RPF1 RPL10 RPL10A RPL12 RPL13A RPL14 RPL18A RPL22L1 RPL23A RPL24 RPL26L1 RPL28 RPL29 RPL3 RPL30 RPL31 RPL35 RPL35A RPL36 RPL37 RPL38 RPL39 RPL39L RPL4 RPL41 RPL5 RPL7L1 RPL8 RPLP0 RPLP1 RPN1 RPN2 RPP25 RPP30 RPS11 RPS15A RPS18 RPS2 RPS20 RPS21 RPS23 RPS24 RPS25 RPS26 RPS27L RPS28 RPS29 RPS3 RPS4X RPS7 RPS8 RPS9 RPSA RRAD RRAGD RREB1 RRP1B RRP8 RSBN1 RSBN1L RSRC1 RSRP1 RSU1 RTF1 RTN3 RTN4 RTTN RUFY2 RYBP S100A10 S100A11 S100A4 S100A6 S1PR4 SAE1 SAFB SAMD1 SAMD9 SAMD9L SAP30BP SARAF SAT1 SBF1 SCAF11 SCAMP1 SCAMP2 SCAMP3 SCAMP5 SCAND1 SCARB2 SCLT1 SCO1 SCP2 SCRIB SCRN1 SCRN2 SCYL1 SDCCAG8 SDF2L1 SDHB SDK2 SDR42E2 SEC11C SEC13 SEC22B SEC22C SEC23B SEC24A SEC31A SEC61B SEC61G SEC62 SECISBP2 SEL1L SELENOK SELENOW SEM1 SENP6 SERBP1 SERINC3 SERP1 SERPINA1 SERPINB9 SERPINF2 SERTAD1 SERTAD2 SET SETD2 SETD5 SETDB2 SF3A1 SF3B1 SF3B2 SF3B4 SF3B5 SF3B6 SFPQ SFT2D1 SFT2D2 SGPL1 SGPP1 SH3BGRL SH3BP5 SH3GLB1 SH3KBP1 SHARPIN SHLD2 SHOC2 SHPRH SIAH2 SIL1 SIN3A SIRPA SIRT2 SKA2 SKIL SKP1 SLAIN2 SLC12A1 SLC13A1 SLC16A9 SLC17A3 SLC18B1 SLC1A5 SLC22A17 SLC25A20 SLC25A3 SLC25A32 SLC25A36 SLC25A4 SLC25A46 SLC25A6 SLC30A9 SLC31A2 SLC35B1 SLC35D1 SLC35D2 SLC38A10 SLC38A2 SLC39A4 SLC39A6 SLC39A7 SLC3A1 SLC3A2 SLC4A4 SLC7A6OS SLK SLTM SMAD1 SMAP2 SMARCC1 SMARCD1 SMARCD2 SMC2 SMC6 SMCHD1 SMDT1 SMG7 SMIM14 SMIM15 SMIM20 SMIM24 SMIM30 SMIM5 SMIM7 SMPD1 SMPDL3B SMS SNAP29 SNAP47 SNAPC1 SNAPC5 SND1 SNRNP25 SNRPB2 SNRPC SNRPD2 SNU13 SNW1 SNX13 SNX2 SNX29 SNX3 SNX5 SNX6 SOAT1 SOCS1 SOCS3 SOD2 SON SP100 SP110 SP140 SP140L SPAG16 SPAG4 SPAG9 SPARCL1 SPATS2 SPATS2L SPCS1 SPCS2 SPCS3 SPG11 SPP1 SPRTN SPRYD3 SPSB2 SPTLC1 SPTY2D1 SQOR SQSTM1 SRA1 SRD5A3 SREK1IP1 SRGN SRI SRM SRP14 SRP54 SRP68 SRP9 SRPK1 SRPRB SRSF10 SRSF11 SRSF2 SRSF4 SRSF5 SRSF7 SRSF9 SS18L2 SSB SSBP1 SSPN SSR1 SSR2 SSR3 ST3GAL5 ST6GAL1 ST6GALNAC4 STAG2 STAMBP STARD3 STARD5 STARD7 STAT1 STAT3 STAT6 STK17A STK4 STK40 STMN1 STMP1 STOML2 STT3B STUB1 SUB1 SUCLG1 SUGP2 SUMO1 SUMO2 SUPT16H SURF1 SURF6 SVIP SWAP70 SYAP1 SYF2 SYNCRIP SYNE2 SYNGR1 SYNGR2 TADA3 TAF13 TAF1B TAF4B TAGLN2 TANK TAOK1 TAP1 TAPBP TAPBPL TARS1 TAX1BP1 TBCA TBCC TBCEL TCEA1 TCEAL3 TCF3 TCF4 TCTN3 TEC TECR TENT5C TERF1 TES TEX264 TFAM TFDP1 TFEC TFG TFPT TGFA TGFBR3L TGOLN2 THAP12 THAP4 THAP5 THEMIS2 THOC2 THUMPD1 TIAM1 TIFA TIMCC TIMM10 TIMM13 TIMM50 TIMM8B TIMM9 TIMMDC1 TIPARP TIPRL TJAP1 TKT TLCD4 TLE4 TLE5 TLK1 TLK2 TLN1 TLR1 TM2D1 TM4SF1 TM9SF2 TMA16 TMA7 TMBIM4 TMBIM6 TMCC3 TMCO1 TMCO4 TMED4 TMED9 TMEM101 TMEM107 TMEM116 TMEM120A TMEM123 TMEM126B TMEM128 TMEM131 TMEM134 TMEM141 TMEM147 TMEM14A TMEM14B TMEM14C TMEM150A TMEM154 TMEM160 TMEM161B TMEM165 TMEM171 TMEM176B TMEM179B TMEM183A TMEM184B TMEM208 TMEM220 TMEM243 TMEM259 TMEM41A TMEM50A TMEM50B TMEM54 TMEM59 TMEM60 TMEM87A TMF1 TMPO TMSB10 TMSB4X TMT1A TMX1 TMX3 TNFAIP8 TNFRSF18 TNFRSF4 TNFSF10 TNIP1 TNKS2 TNRC6A TOB1 TOM1L1 TOMM20 TOPORS TOR1AIP2 TOX4 TP53I3 TP53INP1 TPD52 TPI1 TPR TRA2A TRA2B TRAM1 TRAM2 TRAPPC1 TRAPPC10 TRAPPC2B TRAPPC2L TRAPPC6A TRIM11 TRIM24 TRIM27 TRIM4 TRIM44 TRIP11 TRIR TRMT10C TRMT112 TRMT2A TRNT1 TSC22D1 TSEN34 TSG101 TSLIG3A TSPAN1 TSPAN12 TSPO TSPYL2 TSTD1 TTC17 TTC27 TTC28 TTC36 TTPAL TUBA1C TUBA4A TUBB TUBB2A TUBB4B TUBG1 TUFM TULP4 TUT1 TUT4 TXNDC11 TXNDC15 TXNDC17 TXNIP TXNL1 TXNRD1 TYK2 TYMP TYW1 TZMP1 U2SURP UAP1 UBA5 UBAC1 UBALD2 UBE2A UBE2D1 UBE2D2 UBE2D3 UBE2E3 UBE2F UBE2G2 UBE2H UBE2I UBE2K UBE2L3 UBE2M UBE2O UBE2R2 UBE2S UBE3A UBE3C UBE4A UBIAD1 UBL5 UBR2 UBTF UCHL3 UCHL5 UFM1 UGT2A3 UMOD UPF1 UPF2 UPP1 UQCC1 UQCC2 UQCR10 UQCRB UQCRFS1 UQCRH UROD USE1 USF3 USP1 USP10 USP34 USP48 USP6NL USP7 USP8 UTP23 UTP3 UTP4 UTRN VAMP2 VAMP8 VAPA VASP VAT1 VCP VIM VIRMA VKORC1 VMA12 VMP1 VPREB3 VPS29 VPS33B VPS36 VPS41 VPS4B VPS72 VRK2 VWA5A WAC WARS1 WARS2 WASL WBP11 WDR1 WDR26 WDR41 WDR45 WDR70 WDR74 WDR82 WDTC1 WFDC2 WIPF1 WIPF2 WIPI1 WNT5B WSB1 XAF1 XBP1 XIAP XPA XPC XRCC1 XRCC5 XRN1 XRRA1 YBEY YBX1 YIF1A YIPF3 YIPF5 YKT6 YLPM1 YME1L1 YPEL3 YPEL5 YWHAB YWHAE YWHAG YY1 ZBED1 ZBP1 ZBTB35 ZBTB38 ZBTB40 ZBTB43 ZBTB7A ZBTB7B ZC3H13 ZC3H15 ZC3H6 ZC3H7B ZCCHC17 ZCCHC7 ZCRB1 ZDHHC12 ZDHHC16 ZDHHC4 ZFAND2A ZFP36 ZFP36L1 ZFP36L2 ZFYVE16 ZFYVE9 ZMAT2 ZMAT3 ZMPSTE24 ZMYM4 ZMYM5 ZMYND8 ZNF106 ZNF140 ZNF207 ZNF22 ZNF226 ZNF24 ZNF248 ZNF250 ZNF296 ZNF317 ZNF322 ZNF33A ZNF383 ZNF394 ZNF398 ZNF431 ZNF480 ZNF511 ZNF518A ZNF547 ZNF581 ZNF593 ZNF606 ZNF621 ZNF687 ZNF7 ZNF706 ZNF800 ZNF813 ZNF844 ZNG1A ZNHIT6 ZNRD2 ZRANB1 ZRSR2 ZSWIM9 ZYG11B

Column: DataSheet_6.xls-EC-gene_id
Caption: Click here for additional data file
Genes (853): A2M ABAT ACAA2 ACADM ACAT1 ACKR1 ACO2 ACSM3 ACTB ACTG1 ACTN1 ACVRL1 ADAMTS1 ADGRF5 ADI1 ADM AFMID AGMAT AHI1 AHR AIFM1 AK4 AKAP12 AKR1B1 AKR7A2 AKR7A3 ALDH2 ALDH3A2 ALDH6A1 ALDOB AMD1 ANGPT2 ANGPTL3 ANK3 ANKRD37 ANO6 ANPEP ANXA1 ANXA3 AOC1 APOE APOLD1 APP AQP1 AQP2 ARAP2 ARC ARHGAP29 ARHGDIB ARID5A ARL4A ARL5B ARL6IP1 ARPC1B ARRDC3 ASB8 ASRGL1 ASS1 ATF3 ATF4 ATP1A1 ATP1B1 ATP5F1A ATP5F1C ATP5F1D ATP5F1E ATP5IF1 ATP5MC1 ATP5MC3 ATP5ME ATP5MF ATP5MG ATP5MJ ATP5PD ATP5PF ATP5PO ATP6V0B ATP6V1D B3GNT5 BAG3 BASP1 BAZ1A BBOX1 BCL3 BCL6 BDH2 BEX3 BEX5 BHLHE40 BHMT BHMT2 BIRC3 BKGD BMERB1 BMP2 BMP4 BMPR2 BPTF BRD2 BST2 BTG1 BTG2 C11orf96 C1D C1QTNF3 C1orf115 C1orf21 C2CD4B CA12 CA2 CA4 CALB1 CALCOCO2 CALM1 CARD6 CAT CAVIN2 CCDC59 CCL2 CCN1 CCN2 CCND1 CCNL1 CCRL2 CD109 CD14 CD151 CD55 CD58 CD59 CD74 CD81 CD83 CD9 CDC37 CDC42EP3 CDC5L CDH13 CDKN1A CDKN1C CDKN2AIP CEBPD CES2 CFAP36 CFAP97 CH25H CHCHD10 CHD1 CHDH CHIC2 CHORDC1 CHPT1 CHRM3 CITED2 CKB CKS2 CLDN10 CLDN15 CLDN16 CLK1 CLU CMBL CMKLR1 CMTM8 CNP CNRIP1 COA3 COL3A1 COPS2 COPS6 COX4I1 COX5B COX6A1 COX6C COX7A2 COX7B COX8A COXFA4 CPE CPEB4 CPM CREG1 CRHBP CRIM1 CRYAB CRYL1 CSRNP1 CSRP2 CTNNAL1 CUBN CUL5 CXCL1 CXCL10 CXCL14 CXCL2 CXCL3 CXCL8 CYB5A CYC1 CYFIP2 CYP26B1 DAZAP2 DCTN3 DCXR DDIT3 DDX21 DDX3Y DDX5 DECR1 DEFB1 DHRS3 DHRS4 DHTKD1 DIPK2A DIPK2B DIS3 DLC1 DNAJA1 DNAJB1 DNAJB4 DNAJC1 DNASE1L3 DNPH1 DNTTIP2 DOCK9 DPYS DUSP1 DUSP5 DUSP6 ECHS1 ECI1 ECI2 EDIL3 EDN1 EFEMP1 EFNB1 EGF EGR1 EGR2 EHD3 EHHADH EIF1 EIF1AX EIF1AY EIF3I EIF4A2 EIF5 ELF3 ELOC EMCN EML1 EMP1 ENOSF1 ENPP2 ENTPD5 ENY2 EPAS1 EPC1 ERAP2 ERG ESM1 ETFB EXOC6 F2R F8 FABP1 FABP5 FAHD1 FAM107A FAM110D FAM111A FAM167B FAM241A FAM43A FBP1 FCN3 FDFT1 FGFR1 FGL2 FILIP1L FKBP1A FKBP5 FLT1 FMC1 FMNL2 FMO2 FN1 FNBP4 FOS FOSB FOSL2 FOXC1 FOXP1 FTH1 FTL FUS FXYD4 G0S2 GADD45A GADD45B GADD45G GALNT11 GAS6 GATM GBP1 GBP4 GDF15 GDF3 GGH GIMAP4 GIMAP6 GIMAP7 GJA1 GJA4 GJA5 GLO1 GLUD1 GLYAT GNA14 GNG11 GPM6A GPX3 GSN GSTA1 GSTA2 GSTM3 GTF2B H1-0 H1-2 H2AZ1 H3-3B H4C3 HADH HAPLN1 HAS2 HBEGF HEBP1 HECW2 HES1 HIF1A HILPDA HLA-A HLA-DMB HLA-DPA1 HLA-DPB1 HLA-DQA1 HLA-DQB1 HLA-DRA HLA-DRB1 HLA-DRB5 HMGN2 HNRNPA2B1 HNRNPDL HNRNPF HNRNPH1 HOXB4 HRCT1 HS3ST1 HSD11B2 HSP90AA1 HSP90AB1 HSPA1A HSPA1B HSPA2 HSPA6 HSPA8 HSPB1 HSPD1 HSPE1 HSPG2 HSPH1 HYAL2 ICAM1 ICAM4 ID1 ID2 IDH2 IDI1 IER2 IER3 IER5 IFI16 IFI27 IFI44 IFI44L IFI6 IFIT1 IFIT3 IFRD1 IGFBP5 IGFBP7 IKBIP IL33R IL6 IL6ST ILF3 ING1 INPP5K INSIG1 IQGAP2 IRF1 IRF2BPL IRF7 IRX3 ISCU ISG15 ITGA6 ITGA8 ITIH5 ITM2A ITPRIP JAM2 JMJD1C JUN JUNB JUND KANK2 KAT2B KBTBD2 KCNE4 KCNJ16 KCNMB4 KDR KGD4 KHDRBS1 KHK KIF2A KLC1 KLF10 KLF2 KLF4 KLF6 KNG1 LACTB LAP3 LAYN LDHA LDHB LIFR LMCD1 LMNA LPIN2 LRATD2 LRG1 LRP2 LRRC32 LRRFIP1 LSM3 LTC4S LUC7L LY6E LY96 MAF MAFB MAFF MAL MARCKS MARCKSL1 MBNL1 MCCD1 MCL1 MDK MFGE8 MGP MGST3 MICOS10 MIDN MIF MIOX MIS18BP1 MME MMP7 MPDU1 MRPL18 MRPL33 MRPL41 MRPL57 MRPS6 MSI2 MSX1 MT-ATP6 MT-ATP8 MT-CO2 MT-CO3 MT-CYB MT-ND1 MT-ND2 MT-ND3 MT-ND4 MT-ND4L MT-ND5 MT1A MT1E MT1F MT1G MT1H MT1M MT1X MT2A MX1 MXD4 MYADM MYC MYL12A NAMPT NARS1 NASP NAT8 NCOA7 NDUFA1 NDUFA10 NDUFA13 NDUFA3 NDUFA6 NDUFAB1 NDUFB1 NDUFB2 NDUFB3 NDUFB9 NDUFC1 NDUFC2 NDUFS1 NDUFS3 NDUFS4 NDUFS5 NDUFS6 NDUFS8 NDUFV1 NFAT5 NFIB NFIL3 NFKBIA NFKBIZ NHERF1 NHERF2 NKTR NKX3-1 NNMT NPDC1 NPIPA1 NPM1 NPY1R NQO2 NR2F1 NR2F2 NR4A1 NR4A2 NRN1 NRP1 NTN4 NUAK1 NUB1 NUCB2 NUDT16 NUFIP2 NUPR1 NXT1 OAS1 OASL OAZ1 ODC1 ODF2L OLFML3 OPTN OS9 OSER1 PABPC1 PAH PAPSS2 PARP14 PARP9 PBLD PCF11 PDGFD PDLIM1 PDLIM5 PDZK1 PDZK1IP1 PEBP1 PECAM1 PELO PEPD PGRMC2 PHF11 PHLDA1 PHPT1 PIM1 PIM3 PIN4 PLAC9 PLAT PLK2 PLPP1 PLPP3 PLSCR1 PLSCR4 PLVAP PLXDC2 PMAIP1 PMP22 PNN PNRC1 PODXL POLB PPDPF PPP1R10 PPP1R14A PPP1R15A PPP1R15B PPP1R18 PRCP PRDX5 PRNP PRR13 PRX PRXL2C PSMB8 PSMC1 PSME2 PTER PTGIS PTH1R PTPRB PTPRE PVALB PXMP2 QDPR QPRT QRFPR RAD23A RAMP2 RAMP3 RANBP3L RBBP6 RBM25 RBM3 RBMX RBMXL1 RBP4 RBP7 RDX RFC1 RFK RGCC RGS16 RHOJ RHOU RIDA RIGI RIPK2 RND1 RNF24 ROCK2 RORA RPGR RPL12 RPL41 RPS16 RPS26 RPS3A RPS4Y1 RRAS RSAD2 RSPO3 RSRC2 RSRP1 RTN4 RYBP S100A4 S100A6 SAFB2 SAT1 SATB1 SAV1 SCIN SCP2 SCRN2 SDCBP SELE SELENOM SELENOP SELENOS SELP SEMA3D SERF2 SERPINA5 SERPINB1 SERPINH1 SERTAD1 SESN3 SFPQ SFRP1 SH3YL1 SHISA3 SHISA5 SKP1 SLC12A1 SLC13A1 SLC16A12 SLC16A9 SLC25A4 SLC2A1 SLC2A3 SLC34A1 SLC38A2 SLC3A1 SLC3A2 SLC4A4 SLC5A12 SLCO2A1 SLPI SLTM SMAD1 SMAD6 SMIM24 SMIM3 SMPDL3A SNAI1 SNCAIP SNX10 SOCS1 SOCS2 SOCS3 SOD2 SOD3 SOST SOSTDC1 SOX4 SOX7 SP110 SP140L SPARC SPARCL1 SPATS2 SPRY1 SPTBN1 SRGN SRSF2 SRSF3 SRSF5 SRSF7 SSTR2 STARD7 STAT1 STOM STX11 SUCLG1 SUCLG2 SULT1A1 SYNE1 SYNJ2 TACC1 TACSTD2 TAF1D TAF7 TAOK1 TAP1 TBC1D4 TBX3 TCEAL2 TCF7L2 TCIM TCP1 TEK TFPI TFPI2 TGFBR2 THBD THSD7A TIFA TIMP1 TIMP2 TIMP3 TIPARP TLNRD1 TM4SF1 TM4SF18 TMA7 TMED4 TMEM14B TMEM176A TMEM204 TMEM213 TMEM255B TMEM52B TMEM70 TMEM87A TMT1A TMTC2 TNFAIP2 TNFAIP3 TNFRSF10D TNFRSF11B TNFRSF12A TNFSF10 TNS1 TOPORS TPD52L1 TPRKB TRA2A TRA2B TRIB1 TRIM22 TRMT6 TSC22D3 TSPAN1 TSPAN14 TSPAN18 TSPAN7 TSPYL2 TUBA1B TUBB TUBB2A TUBB4B TXNIP TYMP UBB UBC UBE2D3 UBE2J1 UBQLN1 UBTF UGCG UGT2B7 UMOD UNC5B UPP1 UQCR11 UQCRB UQCRC1 UQCRFS1 UQCRH UQCRQ VCAM1 VIM VWF WARS1 WFDC2 WNK1 WSB1 WWTR1 XAF1 YBX3 YPEL2 ZBTB16 ZBTB20 ZFAND2A ZFAND5 ZFP36 ZFP36L1 ZNF24 ZNF385D ZNHIT1

Column: DataSheet_6.xls-MC-gene_id
Caption: Click here for additional data file
Genes (749): ABCB1 ABCC4 ACADVL ACAT1 ACP3 ACTA2 ACTR3 ADAMTS1 ADGRG1 ADI1 ADM AFDN AIF1L AK4 AKR1B1 AKR1C1 ALDOB ANKRD1 ANXA11 ANXA2 APOBEC3C APP AQP1 AQP2 ARF4 ARF5 ARHGAP10 ARHGAP12 ARHGAP24 ARID5B ARL2 ARL4C ARPC3 ASAH1 ASS1 ATF3 ATOX1 ATP1A1 ATP2B1 ATP5IF1 ATP5MC3 ATP5ME ATP5MG ATP5PD ATXN10 ATXN7L3B BAIAP2L1 BAZ1B BAZ2A BCAM BCAR1 BCL2L1 BEX3 BGN BHLHE40 BHMT BHMT2 BKGD BMP7 BNIP3 BOD1L1 BOLA1 BOLA3 BPTF BRD2 BROX BTG2 C1D C1orf115 C6orf132 CA12 CADM1 CALCOCO2 CALD1 CALM2 CALR CAPG CAPN2 CAT CAV1 CAV2 CAVIN1 CCDC124 CCDC186 CCL2 CCN1 CCN2 CCN6 CCND1 CCNG2 CCNL1 CD24 CD44 CD59 CD74 CD82 CD83 CDC42SE2 CDH16 CDKN1A CDKN1C CDKN2AIP CEBPB CELF1 CFH CFL1 CHD1 CHLSN CHURC1 CISD3 CKS2 CLCF1 CLDN1 CLDN10 CLDN16 CLDN19 CLDN4 CLDN7 CLIC5 CLYBL CMTM6 CNN3 CNP COL14A1 COPE COPS9 COTL1 COX14 COX5B COX7B COXFA4 COXFA4L3 CP CPE CPNE8 CPVL CRB2 CREB5 CREG1 CRIM1 CRNKL1 CRYZ CSRNP1 CST6 CTDNEP1 CTDSP2 CTNNA1 CTSB CTSD CTSH CUL5 CWF19L2 CXADR CXCL1 CXCL2 CXCL3 CXCL8 CYFIP2 CYP3A5 DAAM1 DAB2 DAD1 DAP DAPL1 DCDC2 DCXR DDAH1 DDIT4L DEFB1 DEPP1 DHRS3 DHRS4 DHRS4L2 DHRS7 DIAPH1 DIXDC1 DNAAF11 DNAJB1 DNAJC8 DPP4 DSP DSTN DUSP1 DUSP5 DYNC2LI1 EBNA1BP2 EEF1A1 EEF2 EFNA1 EGR1 EHF EID1 EIF1 EIF1AX EIF6 ELAVL1 ELF2 ELF3 EMP1 ENO1 ENO2 ENTPD5 EPB41L2 EPCAM EPCIP EPHB2 ERBB4 ERCC4 ERGIC1 ERMP1 ERP27 ESAM ESD EWSR1 F5 FABP3 FAT1 FBP1 FBXO17 FBXO2 FBXO21 FGFR1OP2 FHL1 FHL2 FKBP2 FKBP3 FKBP5 FLII FLNA FLOT2 FMC1 FNDC3B FOS FOSB FOSL2 FOXC1 FRA10AC1 FRMD3 FRMD4B FXYD4 FYB1 G0S2 GABRP GADD45A GADD45G GAREM1 GATM GDF15 GFRA1 GJA1 GLIS3 GLTP GLUL GMDS GNB1 GNB2 GNS GOLM1 GPC3 GPNMB GRB14 GRB7 GSN GSTA1 GSTA2 H1-2 H2BC21 H3-3A H4C3 HACD1 HDGF HIF1A HLA-A HLA-B HLA-C HLA-DRB5 HLA-E HMGB1 HMGN2 HNMT HNRNPA0 HNRNPF HNRNPU HOOK3 HOXB2 HOXB6 HOXB7 HPF1 HS3ST1 HSD17B10 HSP90AA1 HSPA1A HSPA1B HSPA2 HSPA6 HSPA8 HSPB1 HSPE1 HSPH1 IAH1 IBTK ICAM1 IER2 IER3 IFI27 IFI27L2 IFI44L IFI6 IFIT2 IFIT3 IFITM1 IFITM2 IFITM3 IFT74 IGFBP2 IGFBP3 IGFBP4 IGFBP5 IL11 INSIG1 IQGAP2 IRF1 IRF2BPL ISG15 ITGB1 ITGB5 ITGB6 ITGB8 ITIH5 ITM2C IVNS1ABP IWS1 JUN JUNB JUND JUP KDSR KHDRBS1 KIAA0232 KIAA1143 KIF13B KIF1C KLF10 KLF4 KLF6 KLF7 KLK6 KMT2A KNG1 KPNA2 KRR1 KRT10 KRT17 KRT18 KRT7 KRT8 KTN1 LAMP1 LAMTOR4 LDHA LGALS3 LGALS3BP LIMCH1 LIX1 LLGL2 LMAN2 LMBRD1 LMNA LMOD1 LNPEP LPAR6 LPIN2 LRP2 LRRCC1 LRRFIP1 LRRK2 LSG1 LSM8 LTB LYSET MACC1 MAF MAFF MAGI3 MAL MAL2 MAOA MAP1LC3B MAP3K1 MAP4 MAP7 MCFD2 MCL1 MECOM MEIS2 MET MFF MGLL MGP MIDN MIF MIMS2 MIOX MITF MKRN1 MLLT3 MMP7 MNS1 MOCS2 MRPL27 MRPL41 MRPS6 MSI2 MT-ATP6 MT-ATP8 MT-CO2 MT-ND1 MT-ND2 MT-ND3 MT-ND4L MT-ND5 MT1E MT1F MT1G MT1H MT1M MT1X MTDH MTF2 MTIF3 MUC1 MYL9 MYO10 NAA40 NAMPT NCEH1 NCOA7 NDUFA1 NDUFA11 NDUFA2 NDUFA3 NDUFAB1 NDUFAF3 NDUFB2 NDUFB6 NDUFS1 NDUFS4 NDUFS5 NDUFS7 NDUFS8 NEURL3 NFIB NFKBIA NFKBIZ NHSL3 NICOL1 NID2 NME4 NMT2 NNMT NNT NONO NOSIP NPEPPS NPIPA1 NPR1 NPR3 NR2F1 NR4A1 NREP NRP2 NTAN1 NTN4 NUAK2 NUB1 NUCB2 NUPR1 OSBPL1A P4HB PA2G4 PABPC1 PAFAH1B1 PALLD PALM3 PAPPA2 PAQR8 PARP14 PARP4 PAX2 PAX8 PCP4 PCSK1N PDE1A PDHB PDLIM3 PDXDC1 PDZK1 PDZK1IP1 PEMT PERP PET100 PFKFB3 PGM2L1 PHB1 PIK3R1 PIM1 PIM3 PKD2 PKHD1 PKM PLAU PLCB1 PLEKHA1 PLIN3 PLOD2 PLP2 PLPP3 PLSCR1 PLXDC2 PMAIP1 PMEPA1 POU3F3 PPIA PPP1R15A PPP2CB PPP2R1A PPP2R3A PRMT2 PROM1 PRRC2B PRSS22 PRSS23 PRSS8 PSAP PSMA4 PSMB6 PTBP3 PTGDS PTPRF PTPRK PUM1 PXMP2 QPRT RAB11A RAB21 RAB34 RASD1 RBBP8 RBM25 RBM43 RBM47 RBMS1 RBP4 RDX RERG RETREG1 RGS5 RHBDD2 RHOB RIC8B RND3 RNF11 RNF144B RNF24 RPL21 RPL22 RPL23A RPL26L1 RPL28 RPL41 RPLP0 RPN1 RPS16 RPS28 RPS3A RPS4X RPS4Y1 RRAD RRM1 RSBN1L RSU1 RTN4 RUNX1 S100A10 S100A11 S100A14 S100A16 S100A2 S100A4 S100A6 SAT1 SCAMP2 SCIN SCTR SDC1 SDC4 SEC62 SELENOM SERINC2 SERPINA1 SERPINA5 SERPINH1 SF3B5 SFPQ SFRP2 SGK1 SGPP2 SIL1 SINHCAF SKAP2 SLC16A12 SLC25A25 SLC26A2 SLC29A1 SLC35F5 SLC38A2 SLC3A2 SLC44A2 SLC48A1 SLC4A11 SLC4A7 SLC5A3 SLC6A12 SLC75A1 SLCO3A1 SLIRP SLPI SMAD7 SMC4 SMIM10L1 SMS SNRPC SOCS1 SOCS3 SOD2 SOD3 SON SOX6 SOX9 SPA17 SPARC SPINT2 SPNS2 SPOCK2 SPP1 SPPL2A SPRY1 SPTLC2 SRSF3 SRSF7 SST ST14 STAT1 STAT3 STMP1 SUCLG1 SULT1C4 SUSD3 SWAP70 SYNE1 SYNE2 SYNGR2 SYPL1 TACC1 TACSTD2 TAF1D TAGLN TAGLN2 TAOK1 TBL1X TCEA1 TCEAL2 TCEAL9 TCIM TDRD9 TES TFAM TFAP2B TFF3 TFPI THY1 TIMP3 TLN1 TM4SF1 TMA7 TMBIM1 TMEM18 TMEM51 TMEM52B TMPRSS4 TMSB10 TMSB4X TNC TNF TNFAIP2 TNFRSF10B TNFRSF12A TNFSF10 TNNI1 TNNT2 TNPO3 TP53I3 TPD52L1 TPM2 TRAM1 TRIB1 TSC22D3 TSPAN1 TSPAN12 TSPAN5 TSTD1 TTC32 TTF1 TUBA1A TUBA1B TUBA1C TUBB TUBGCP2 UBC UCHL1 UGCG UGT2B7 UMOD UQCR10 UQCR11 USP34 VAMP2 VAMP5 VCAM1 VEZT VMP1 VPS36 VSIR WDR1 WDR83OS WNK1 WSB1 XPC YWHAZ YY1 ZBED11 ZBTB20 ZCRB1 ZDHHC2 ZFHX3 ZFP36 ZFP36L1 ZNF83 ZYX
